Paper: PMC10009170
Gene lists read by software from the paper's tables and supplementary files (Rummagene). Names were converted to human gene symbols, whatever the organism studied; row order is not kept.

Column: fphar-14-1047184.nxml--Symbol
Caption: that the binding energies of all molecular docking were less than −5.5 (Shown in **Table 2**)  The binding energies results of molecular docking analysisPTGS2NOS3DPP4RENHMOX1ICAM1CXCL10SOD1TGFB1SPP1THBDVEGFAF3
Genes (13): CXCL10 DPP4 F3 HMOX1 ICAM1 NOS3 PTGS2 REN SOD1 SPP1 TGFB1 THBD VEGFA
